Gene lists read by software from the paper's tables and supplementary files (Rummagene). Names were converted to human gene symbols, whatever the organism studied; row order is not kept.

Genes (7): DHFR, PTEN, POLE, HNRNPC, CBX3, SMAD4, BMPR1A
Column: 12859_2022_Article_4583.nxml--Predicted_PΨg; 12859_2022_4583_MOESM3_ESM.xlsx-Table_S2-Unnamed_2
Caption: PΨgs distributed across 209 samples. The predictions included PΨgs of only seven parent genes: BMPR**1**  Summary of identified processed pseudogene candidates across all samples analyzedExonicCP-CRbCBX3cBMPR1APTENDHFRHNRNPCPOLESMAD4c

Genes (353): OCA2, CGNL1, FMNL2, HDAC9, PIK3C2G, CACNA2D1, HMGN1, KDM3B, RHBDD1, CMSS1, VPS53, CPA6, SYT17, SRGAP3, GPHN, HOXB3, TFAP2D, TENT2, SESTD1, HACD2, TMC1, PDP2, SLC25A26, NDUFB4, USP49, CLIC5, AGBL3, DRC1, CHMP3, HIKESHI, PRSS12, FAM13C, PIK3C2A, BLK, AP2A2, PTDSS1, PRKAR2A, EIF3B, ANKRD13A, PCBD2, TLK1, IPO11, ERC2, MAN1A1, DPP4, GABRB3, SH3RF3, EGFLAM, ANO10, JAK2, FANCI, CCDC178, MAST4, DYNC1I1, WRN, TMEM132D, RGPD5, EPC2, THSD7B, METTL15, FHIT, HELZ, DYM, SLC6A2, ARHGAP15, C1orf21, NUP160, EFCAB13, MMRN2, GABBR2, FLACC1, CDK5RAP2, MED12L, SPATA18, NUP85, DCDC1, VWC2L, WBP2NL, KCTD5, C2CD5, CDC5L, AGAP4, FLNB, WWP2, PLAAT5, SLC7A1, CCDC171, AMPH, DCLK2, PDE3B, FSTL5, DBH, HACL2, LPA, RETREG1, GRID2, DENND1A, POLA1, SNTB2, NBEA, ANKS1B, CYTL1, AGFG1, RNF214, SPAST, NYAP2, CPEB4, TAFA1, MYLK, FOCAD, RBM46, PTPN11, TRAPPC8, SGMS1, HK2, B4GALT6, SEMA3F, SYT16, CD226, GLUD1, ATE1, C8orf34, SYNDIG1, ANKRD30A, VAV2, SPATA31A5, CLCN4, UTRN, SLC8A1, PTPRN2, ZNF347, COL5A2, AFF1, VCAN, ADGRE1, CDH13, MTMR2, MAPK10, ERO1A, MICAL2, DTD1, SOX5, RBMS3, SEC62, USP25, MTMR10, GALNTL6, BRAF, JARID2, EXOG, ERBB4, EYS, CA10, DCDC2, FAM171A1, SCN2A, PPP6C, ELOVL6, RELT, FOXD4L4, ABCD2, SLC23A2, NDUFS1, HPSE2, EIF3H, KCNIP4, RGPD1, MTREX, ATP9A, C8orf44-SGK3, SORCS2, XDH, RXFP2, PROM1, CNOT2, PSMA8, THBS4, ZDHHC5, SLC35G2, TOM1L1, OSR2, SAP130, MYO3A, PARP8, ZNF433, RFX1, TRIM71, OR8U8, ZFAND6, TRAP1, DCAF10, XK, ICA1L, APP, KSR2, WDR7, GIGYF2, PRKCI, FARS2, GNAI1, ACSS3, BMPR1A, ZNF385D, RAB39A, STAU1, CHODL, RTTN, CD47, EDEM3, SLC60A1, SYT9, SPRY3, CTNNA2, ST18, NRG3, DOCK3, PIK3AP1, ADCY8, TUSC3, SLC25A12, RNF145, IP6K1, GALNTL5, HS6ST3, MBP, CCDC32, HMGXB3, PKHD1, RARB, FGF12, SLC14A2, EBF2, TENT4B, BANK1, BMERB1, PLK5, ZNF804B, TARS3, CPNE9, RAB6B, CBLB, DGKI, OR4F16, POTEB3, ETV6, DENND2B, TG, CREB3L2, ASAP1, IQGAP2, PLXNA4, IL1RAPL1, CFAP299, HTR4, RBFOX1, RIC8B, CLASP1, STRBP, CCNA2, SH3RF1, ABCA12, SCTR, TRAF3IP2, NCAM1, TENM2, SUN5, GLI3, PTCHD4, MSH3, SLC25A21, AUTS2, GRAMD1B, AUH, NUP153, ZNF385A, POLR2B, TTC7B, DSC3, DPP10, RAB31, ACAA2, PLEKHA1, PPARG, PTPRD, RAPGEF6, ULK4, FRAS1, ZW10, MSRA, TJP1, LTBP2, POLE, IL16, CNTN5, WAPL, KIAA0825, GUCA1A, RABGEF1, CHST11, MSH2, ANK2, KCND2, OPCML, GAS2, DIPK2B, NXN, PFDN1, CCDC7, PXMP2, DNAH14, NCKAP5, TAF4B, DMD, TTC39C, CNTN3, SNX29, POPDC1, GFM2, AGBL1, SLIT3, IGDCC4, CNTNAP2, HMGA2, COLQ, NAV3, NDUFAF2, LRPPRC, DOCK1, OR2L13, SNAP91, GLI2, FYB1, CDK12, MOBP, MAGI2, LHFPL3, NBEAL1, KCNB2, KRT2, WDR6, ZC3H14, NCOR2, SMYD4, CSMD3, TTC23L, GABRG3, SLC26A2, CELF2, TPRG1, FANCC, SCAI, DLGAP1, CNTN4
Column: 12859_2022_4583_MOESM3_ESM.xlsx-Table_S2-Unnamed_19
Caption: panel that included genes associated with hereditary colorectal cancer (Additional file 2, Additional file **3**)  Additional file 3: Tables S1–S5. Sequencing data summary statistics and output from PΨFinder of case samples, downsampled data and simulated data. Benchmarking results

Genes (5): PTEN, BMPR1A, SMAD4, CBX3, DHFR
Column: 12859_2022_4583_MOESM3_ESM.xlsx-Table_S4-Unnamed_2

Genes (6): THBS4, CCDC32, ST18, PTPN11, SCAI, EPC2
Column: 12859_2022_4583_MOESM3_ESM.xlsx-Table_S4-Unnamed_9

Genes (113): ZCCHC10, SMAD4, LPAR4, TBC1D31, MFAP5, LPAR2, FANCA, KRT34, SSC5D, AQP8, ABCG4, GRM4, ATOSB, ZNF638, SKA3, SRSF4, KARS1, CLEC7A, TSPAN2, GABRE, PDK3, CBX5, NOD1, PIPOX, CFAP53, KCP, TACR2, RNASET2, MDGA1, SNRNP200, ZDHHC6, ITGB6, KLRB1, ELMOD1, ELMO2, CSNK2A1, KRT38, NIPAL1, CTCF, CRIP3, RBKS, ZRANB1, KDM7A, DHFR, POLK, OLAH, GRIA3, CCND3, GAGE2D, CYBA, FBXL4, F9, CBX3, ERC1, CNKSR2, PSMD3, BANK1, LRRC69, MINPP1, DKK4, CHRDL2, ANKRD44, BMPR1A, NARS2, CDK4, ZIM2, MROH9, NUDT3, POGLUT3, SLC1A4, RELN, WDR36, GYPB, RAP1B, FAM171B, NFKBIE, GALNT15, PAICS, CORIN, RBBP9, UNC45A, AADAT, ESR1, MINDY1, FGA, DPYSL2, ZDHHC21, DCST1, TM2D1, CACNG7, CSH1, SYN2, DNMT3L, PSMB6, CCDC150, PROCR, SLC11A2, CDH26, POLE, HNRNPC, MED25, ADK, PDCL2, COL24A1, PMS2, SLC35A5, PTEN, CFAP46, CHD7, ADAM32, TTLL5, CLDN19, ZFP30
Column: 12859_2022_4583_MOESM3_ESM.xlsx-Table_S5-Table_S5_Performance_comparisson_between_PΨFinder_and_sideRETRO

Paper: PMC8812246
